Paper: PMC8307403
Source: Rummagene, which extracts columns of genes from supplementary tables. Genes are given as human symbols even where the study used another organism, and not in the table's order.

Column: genes-12-01049.nxml--Gene
Caption: 22 and 18 marginally significant gene-trait pairs were identified for AA and HL, respectively (**Table 1**)  The table shows the marginally significant results discovered by MESA HL for all four phenotypes. “NA” denotes there is no known variants +/− 1 MB around the geneADAM15THBS3GTF2IRD2BAGAP6SMAD6ARHGAP19CCDC15IL6RBAK1PAQR8TNFAIP2SLC22A4GRINAATXN2
Genes (14): ADAM15, AGAP6, ARHGAP19, ATXN2, BAK1, CCDC15, GRINA, GTF2IRD2B, IL6R, PAQR8, SLC22A4, SMAD6, THBS3, TNFAIP2
